Paper: PMC7611463 (part 4 of 7)
Gene lists read by software from the paper's tables and supplementary files (Rummagene). Names were converted to human gene symbols, whatever the organism studied; row order is not kept.

Column: EMS127617-supplement-supplementary_table_1.xlsx-64_cell_types_signatures_txt-Unnamed_50
Caption: T-cells, and T-cell subpopulations with intermediate functional states as well as T regulatory Cells (**supplementary table 1**)
Genes (127): AFF3, ARHGAP15, ATP6AP2, BCAP31, CA5B, CASS4, CBLC, CBX2, CCDC47, CD300A, CDC123, CILP, CLDN5, CLIP1, CNOT1, CUL1, CWF19L1, CYP3A4, CYTH2, DIO1, DIPK2B, DNAI2, DNAJC7, DPYS, EFR3A, EHHADH, ENPEP, EPHX1, FGFBP1, FGL2, FIP1L1, FRS2, GGA2, GRM1, HDAC3, HDHD5, HIPK1, HOXC10, HSP90B1, IBSP, INHBC, ITPKB, KBTBD4, KCNC1, KCNN1, KLK5, LAIR2, LAPTM4A, LMOD1, LTA, LY86, MAG, MARCO, MMP28, MRTO4, MYCT1, NAA16, NEK4, NKG7, NONO, NRAS, NUBP1, OCRL, OGFOD2, OS9, OXTR, PCDHGC3, PDGFB, PFN1, PLCG1, PNOC, PPP2R5C, PPY, PRKACA, PRKG2, PSMD10, PTX3, QRSL1, RBPMS, RCL1, RCN2, RNF41, RNPEPL1, ROBO4, ROM1, S100A12, S100A8, SEC22A, SELP, SERPINI1, SETD4, SH3GL1, SIM1, SLAMF1, SLC2A4, SLC66A1, SLCO1C1, SMC5, SNTG2, SRC, SRP54, STAB1, STAM, SYPL1, TAB2, TAGLN, TBX21, TEX10, THAP1, THAP10, TIMM44, TMED9, TMEM131, TNNC2, TRAT1, TTF2, TUFM, U2AF2, UBN1, UCP3, UQCRC2, VSIG4, VWF, WDR82, ZCCHC4, ZNF205, ZZZ3

Column: EMS127617-supplement-supplementary_table_1.xlsx-64_cell_types_signatures_txt-Unnamed_51
Caption: T-cells, and T-cell subpopulations with intermediate functional states as well as T regulatory Cells (**supplementary table 1**)
Genes (130): AAK1, ALDH1A2, ANKRD55, ARHGAP15, ASPN, ATF7IP, ATP13A1, ATP6AP2, CCDC88A, CCN4, CLEC5A, CLPP, COL5A3, CREBZF, CRLF3, CSRP3, CUL7, CYP3A5, DDX24, DDX4, DPEP2, DPYS, EDC4, EHHADH, ELF3, EPHX2, ERP29, F2, FAM120A, FBXL8, FKBP15, G0S2, GLT8D1, GPR143, GRM7, GTPBP4, H2AZ2, HECW1, HOXD9, HSPB7, IFNAR1, IFT46, IMP4, KCNA5, KCNJ13, KIF5C, LAMA4, LCP2, LCT, LILRA1, MED7, MKI67, MLC1, MRM1, NCDN, NCF4, NCR3, NDST2, NRBF2, NUP160, NUSAP1, OMD, OSM, PAFAH1B1, PAPPA2, PCOLCE, PDE4A, PDGFRB, PEX12, PLAAT3, PLP2, PLVAP, POLE3, POLG, POMC, PPM1F, PRDM4, PRKCG, PRMT3, PSMC5, PTEN, PTGDR, PTGIR, PTP4A2, RASIP1, RPE65, RPL37A, RRP1, RYR3, S100A6, S100A9, SDS, SH2D3A, SH3BP2, SIPA1L3, SIRPG, SLC16A1, SLC24A1, SLC25A31, SMARCD1, SNTB2, SNX3, SOD1, SPAG8, SRBD1, SSR4, STIL, STX4, SUZ12, TAB1, TACR2, TADA2A, TGM2, TIE1, TM9SF1, TMED5, TMEM184B, TNKS2, TNNI1, TPM3, TRAF3IP3, TRIM29, TSPAN2, UBA3, UFD1, USF2, WSB2, XPC, ZBED2, ZNF22

Column: EMS127617-supplement-supplementary_table_1.xlsx-64_cell_types_signatures_txt-Unnamed_52
Caption: T-cells, and T-cell subpopulations with intermediate functional states as well as T regulatory Cells (**supplementary table 1**)
Genes (128): ABCB1, AGPS, AHSP, ANGPTL4, AP1M2, BCL2L13, BIN2, BRPF1, C1orf174, CD244, CD84, CFP, CNOT8, CYP20A1, CYP7A1, DOK3, DYNC2I1, EBF2, EDA2R, EHHADH, ELOC, EPHX1, F2, F5, GIMAP4, GIT2, GNL2, GNPAT, GPSM3, HOXD10, HSBP1, HSPB6, IFNW1, ISCA1, KANK3, KCNJ10, KIT, KLK5, LHX1, LIF, LILRB3, LILRB4, LIM2, MAP3K6, MAP3K7, MAPK12, MARCO, MBTPS2, MEA1, MGAT4B, MNAT1, MYO15A, NDFIP1, NHP2, NOL10, NPTN, NSMAF, OAS1, OGN, OLFML2A, P2RX7, PARN, PCDHB11, PCDHGA11, PDE6D, PDGFRA, PFN2, PJA2, PMPCB, POLD2, POLR3E, POU3F3, PPP2R5C, PRKD2, PSME1, PTGDR, PTPN11, PTPN4, PTPRR, RAPGEF6, RARA, REV1, RRAS2, RRS1, SAMSN1, SCARF1, SCGN, SCN3A, SCRT1, SDC1, SH3BP2, SIRPG, SLAMF8, SLC11A1, SLN, SMARCE1, SOCS3, SP3, SPATA7, SPTA1, SS18, TAL1, TBX5, TCAP, TCF25, TCTN3, TGOLN2, THY1, TM9SF1, TNFRSF13B, TNNT3, TREM1, TRIM3, TRIM46, TRPM1, UBA2, UBAC1, UBE2E1, ULK4, UPF2, UQCR11, USP36, UTP6, VWF, WASHC4, ZNF282, ZNF750, ZZZ3

Column: EMS127617-supplement-supplementary_table_1.xlsx-64_cell_types_signatures_txt-Unnamed_53
Caption: T-cells, and T-cell subpopulations with intermediate functional states as well as T regulatory Cells (**supplementary table 1**)
Genes (121): ABCC9, AGPS, AICDA, AMOTL2, ANKRD55, ANO2, ARHGAP15, ATG9A, ATP2C1, ATP6V0E1, BAG3, CHST5, CLEC3B, CNKSR1, CSDC2, CXCL12, CXCR2, DAO, DNAI2, DNASE2B, EIF3H, ENPEP, EPHX2, ESS2, F5, F9, FBXL4, G0S2, GGA2, GIPC1, GJB4, GMEB2, GTSE1, HOXD11, HRH4, HTR5A, HYAL2, IFT46, IMP4, KCNAB1, KIF5A, KLF1, KLHL9, L1CAM, LILRA2, LILRB5, LOX, LPL, LSR, LTA, MKI67, MLX, MRTFA, MSH3, MUC6, MYOM1, NAA15, NAGPA, NOL7, OAS2, OBSCN, P4HB, PABPC4, PAK2, PCDHGC3, PCID2, PCIF1, PDGFRB, PEX2, PHF7, PHKG1, PKD2L1, PKNOX2, PLAT, PLP2, PPIB, PPID, PRF1, PRPF19, PTGDR, PTPRA, PTPRC, PVALB, QRSL1, RBM39, RNASE2, RNF220, SASH3, SDS, SELE, SFXN1, SGCA, SIGLEC7, SLAMF8, SLC26A4, SMNDC1, SNAPC2, SNAPC4, SORCS3, SORL1, SPAG9, SRP9, STAP1, STX5, SYT5, TAL1, TATDN2, TG, TIMM10, TMEM41B, TNFRSF13B, TPM1, TRAF3IP3, TTN, UBASH3A, UFD1, USP14, USP15, VSIG4, ZBTB6, ZNF471

Column: EMS127617-supplement-supplementary_table_1.xlsx-64_cell_types_signatures_txt-Unnamed_54
Caption: T-cells, and T-cell subpopulations with intermediate functional states as well as T regulatory Cells (**supplementary table 1**)
Genes (121): ACBD3, AGAP2, AIPL1, ANGPTL4, ARID5B, ARPP21, B3GNT3, BCL10, CCR2, CD163, CDC50B, CEP55, CLPB, CPA4, DCLRE1C, DIO1, DPPA4, EHMT2, ENOSF1, F13B, F2, F7, FBP2, FTO, GABARAP, GIT1, GPR85, GPR87, HAMP, HPGD, HSPB6, ICOS, ID2, IL12RB1, ITGB1BP1, KIAA1614, KIF17, KIF2C, KRT2, KRT6C, LAX1, LGALS3, LILRB4, LOXL1, MARCO, MBTPS1, MLLT11, MPL, MS4A5, MT3, MYH4, MYO16, NCOR1, NDFIP1, NEK2, NSFL1C, OCA2, PCDHGC3, PFN1, PGK1, PLN, PLXDC1, PODXL, PPP1CB, PPP2R1A, PRDM11, PRG4, PTGDR, PTGER1, PTPN4, PTPRCAP, RARS1, RBM10, RGS11, RGS16, RGS19, RHCE, S100A6, S1PR2, SDS, SFRP4, SGCG, SH2D1A, SH3GL1, SIGLEC9, SIPA1L3, SKIC3, SLC25A3, SLC30A10, SNTB2, SNX11, SNX5, SOX15, SPCS1, SSB, STAP1, SUPT6H, SURF2, TADA2A, TARS1, TEC, TG, THAP10, TMSB10, TMUB2, TNNC2, TPD52L2, TPM2, TRAF3, TREX1, UBE2Q1, UCP3, UFC1, USP36, USP5, VPS54, VWF, YIF1A, ZKSCAN3, ZNF219, ZZZ3

Column: EMS127617-supplement-supplementary_table_1.xlsx-64_cell_types_signatures_txt-Unnamed_55
Caption: T-cells, and T-cell subpopulations with intermediate functional states as well as T regulatory Cells (**supplementary table 1**)
Genes (119): ADAMDEC1, ANGPTL7, ARHGAP15, ASPN, ATP6V1F, BMS1, C12orf43, CD163, CD84, CDC42EP2, CLEC1A, CLPP, COLQ, CRISP2, CSRP3, DIPK2B, DNAI2, DNASE2B, DPYS, EIF1B, EIF2B2, ESRP1, EXD3, F5, F9, FABP1, FCRL2, GABARAP, GCC1, HAUS3, HERC1, HSPA2, IL21R, INHA, ISYNA1, ITPR1, KDELR1, LAPTM4A, LECT2, LILRB2, LILRB4, LIMD2, LONP1, LSR, LUM, MAP3K13, MAP7D1, MBP, MCF2L2, MED25, MKI67, MPO, MRPL3, MRPL40, MRPS18B, MS4A4A, MYH8, MYOT, N4BP3, NAP1L2, NFKBIB, NSMAF, PAEP, PAPPA2, PDE3A, PGLYRP4, PHLDA2, PITPNA, PLXNB3, PNMA3, PPARG, PPID, PPP1CC, PPP1R3C, PRKACA, PRKAG1, PRPF40A, PTPN4, PTPRA, PURA, QRSL1, RAD17, RBM25, RIT2, RORA, RPL4, S100A10, S1PR2, SEC62, SH3GL2, SIGLEC8, SLC16A1, SLC24A2, SLC2A4, SLC49A3, SNX4, SPRR1B, SSBP1, STAP1, STXBP3, TBX5, TFEC, TMEM11, TMEM185B, TMEM9B, TMSB15A, TNFSF4, TOP2A, TPSAB1, TRMT61A, TSN, TSPYL1, TUG1, VPS54, VSIG4, YWHAE, ZNF471, ZNF81, ZWINT

Column: EMS127617-supplement-supplementary_table_1.xlsx-64_cell_types_signatures_txt-Unnamed_56
Caption: T-cells, and T-cell subpopulations with intermediate functional states as well as T regulatory Cells (**supplementary table 1**)
Genes (120): ADCK2, AGPS, AKAP4, ANGPT4, ANKRD55, ATP6V0E1, ATP6V1F, BCL10, CALCOCO2, CCN4, CD180, CDC16, CNIH4, CRTAM, CUEDC2, CUL7, DDX27, DDX31, DPEP2, DYNLRB1, EDA2R, EHHADH, EPN3, F10, F7, F9, FGA, FKBP15, FST, GAR1, GGA3, GMPPA, GPR87, HPGDS, HRH4, IGFBP4, IGSF6, IRF4, KCNA2, LIN28A, LMAN2, LONP1, MAP1A, MAP2K1, MAPKAPK5, MITF, MMRN2, MNAT1, MOSPD3, MUL1, MYF5, MYOZ1, NCAM1, NEUROG1, NMT1, NOP53, OBSCN, OIP5, ORMDL2, PARK7, PAX3, PFN2, PIKFYVE, PLA2G2D, POLR2J, PPIH, PPP1CA, PPP2R5D, PRKG1, PRPF38B, PTEN, PTGER2, PTGIS, PTPRC, PZP, RBL2, RFX2, RNF103, RNF2, ROBO4, RPH3A, RPL10, RTN1, RTN3, S100A12, SETD5, SH3GL3, SLC35A2, SLC35A5, SLN, SMOX, SNTB2, SPC25, ST14, STAP1, STMN2, TARBP2, TBC1D13, TCAP, TCF21, TEC, TFB2M, TIMM50, TNNT3, TRDN, TREML2, TRIP4, TUBG1, UBE2D1, UBE2D2, VCAM1, VCL, VPREB3, VSIG4, WDFY3, WTAP, ZBTB39, ZNF205, ZNF674, ZXDB

Column: EMS127617-supplement-supplementary_table_1.xlsx-64_cell_types_signatures_txt-Unnamed_57
Caption: T-cells, and T-cell subpopulations with intermediate functional states as well as T regulatory Cells (**supplementary table 1**)
Genes (114): ACAP2, ADAM12, ANP32B, AP1M2, ARL8B, ASXL2, ATP6V1D, ATP8B4, BTNL8, C7orf25, CBX3, CCDC90B, CD163, CDC14A, CDC50B, CDIPT, CHMP7, CLEC10A, CLEC5A, CLPP, COMMD9, COPS6, CTDSP1, EIF2B2, EIF2S2, ENPEP, ESRP1, F11, F13B, F9, FAM124B, FERMT1, FGB, GLRX2, GSTO1, HSP90B1, HSPB6, IQCC, ITGB3, ITSN2, KCNA4, KCNC1, KIF26B, LILRB1, LONRF3, LSM2, MARCO, MATN2, MBL2, MRPL20, MSH3, MYH11, MYOM1, N4BP1, NDUFA3, NOTCH4, OBSCN, PAXIP1, PDE3A, PDE4A, PGM1, PJA2, PPP1R13L, PPP6C, PRF1, PSMB4, PSMB7, PTGIR, PTN, PTPRCAP, PTX3, REM1, RFX1, RGS1, RGS13, RHOF, RHOT1, RPA1, RPL35A, RSRC2, SEMA6C, SH3BP2, SH3GL2, SLC5A7, SMG5, SMG7, SOX4, SPTB, SSBP1, STAB1, STOML2, TBC1D9B, TBX1, TFDP1, TGFA, TM2D3, TMEM115, TMEM39B, TNFSF18, TOP2B, TRAT1, TRPM1, TSPAN13, UBE2D3, UMPS, UPK3A, USP10, VCL, VDAC3, WDR47, ZDHHC6, ZNF212, ZNF638, ZNF768

Column: EMS127617-supplement-supplementary_table_1.xlsx-64_cell_types_signatures_txt-Unnamed_58
Caption: T-cells, and T-cell subpopulations with intermediate functional states as well as T regulatory Cells (**supplementary table 1**)
Genes (111): ABCC9, ACBD3, APOBEC2, ARHGEF11, ARHGEF18, CCDC81, CD300C, CEP55, CIAO1, CLEC3B, CLEC5A, CNBP, COX5A, CPSF1, CPSF7, DERA, DOK3, DYRK1B, EDC4, EPHX2, EPN3, ERLIN1, F10, F13B, FABP1, FBP2, FBXO38, FGG, FKBP15, GGCT, GIMAP4, GPATCH2, HDAC7, IGSF6, IL17RA, KCNC3, KCNK1, KIF21B, KIF4A, KIRREL1, KRT19, LILRB1, LRRFIP1, MC4R, MDK, MFAP5, MKNK1, MME, MS4A5, MTMR2, MYCT1, NDUFA5, NDUFB4, NECAP2, NEK2, NGLY1, OMG, P2RY10, PDCD6IP, PDE3B, PDE6D, PRELP, PSMA3, PTP4A2, PTPN11, PTPRN, PURA, RAB3B, RAB5A, RARA, RBM19, RIC8A, RPN1, RPN2, S100B, SELP, SLC2A9, SLC35E1, SLC49A3, SLC6A1, SMC5, SNX4, SOX11, SPG21, ST7, STAM, TAOK2, TARBP2, TEK, TM9SF1, TMED1, TNNC2, TREM2, TRH, TTC27, UBASH3A, UBE2G1, UBE3B, UNC119B, VPREB3, WDR46, WDR6, WNT2, XDH, XPNPEP1, ZC3H3, ZFTRAF1, ZNF282, ZNF701, ZXDB, ZXDC

Column: EMS127617-supplement-supplementary_table_1.xlsx-64_cell_types_signatures_txt-Unnamed_59
Caption: T-cells, and T-cell subpopulations with intermediate functional states as well as T regulatory Cells (**supplementary table 1**)
Genes (115): ADAMDEC1, AHNAK, AKAP13, ARC, ARHGAP17, ARL6IP4, ATP6V1F, BCAP31, BET1L, CAMK1G, CAND1, CCL4, CD300C, CDC50B, CHAF1B, CIAO1, COPZ1, CORIN, CPAP, CYFIP1, DAP3, DNAJC13, EIF3A, ELL, ETHE1, F11, F2, FABP1, FAM168B, FCRL2, FERMT1, FGA, FGL1, FIP1L1, FXYD7, FZD7, GTPBP4, HAUS3, HS3ST3B1, HTRA2, IL17RA, KANK3, KCND3, KCTD5, KIF5A, LAPTM4B, LDB3, LFNG, LILRB1, MAP7D3, MED20, MEFV, MEST, MMP8, MOGAT2, MS4A4A, MTO1, MYOT, NDEL1, NDST2, NDUFAF1, NEFM, NFKBIB, NPLOC4, OXT, PDE4B, PRG4, PRKN, PRL, PSMB2, RAB25, RAB35, RAD21, RAPSN, RARRES1, RARS1, RBL2, RELA, RGS4, RNASE2, RPN2, RPS19, SCARF1, SDS, SHCBP1, SIRPG, SLC24A1, SLC26A4, SLC6A4, SNAP25, SNTG2, SPAST, TAOK2, TAS2R14, TEK, TEX261, THRAP3, TIAL1, TNNI1, TNXB, TP63, TPD52L2, TRAF3IP3, UBB, VPREB3, WASL, WDR12, WTAP, XCL1, ZC3H15, ZFPL1, ZFTA, ZNF133, ZNF264, ZNF37A

Column: EMS127617-supplement-supplementary_table_1.xlsx-64_cell_types_signatures_txt-Unnamed_60
Caption: T-cells, and T-cell subpopulations with intermediate functional states as well as T regulatory Cells (**supplementary table 1**)
Genes (113): ABI1, AGAP2, AGPS, ANGPTL7, ARHGEF11, ARTN, B4GALT2, BTBD8, CCDC81, CCL8, CFAP298, CISD1, CLEC5A, CLIP1, CSPP1, CTR9, EIF3G, ESYT1, F13B, F5, FBXL5, FBXW4, FCN2, FGB, FTO, FXR1, GAS2, GFI1B, GIMAP6, GMNN, GTF3C5, HMGXB4, HPGDS, HYAL2, IQSEC2, KBTBD2, KCNIP2, KCNJ1, KIF17, KIF5C, KLHL9, LHX1, LILRA1, LILRB4, LONP1, LRRC15, LY86, MEP1B, MFAP4, MPZL1, MX1, NBAS, NDST2, NEFH, NKG7, NRBP1, P2RY4, PLEKHM2, PLP1, PMP2, PPID, PPM1F, PSMC4, PVRIG, PYY, QRSL1, RALY, RANBP1, RARRES2, RBM38, RBMS1, RCN2, RFX1, RGS5, RIC3, RNF113A, S100A14, S100A6, SAE1, SDK2, SDS, SFXN3, SHBG, SLAMF1, SLC18A2, SLC2A9, SLC66A1, SLCO1C1, SNCG, SNTG2, STAM2, TAGLN, TCTN2, TEDC2, THAP10, THUMPD1, TIE1, TMEM115, TNFRSF21, TNKS2, TNNT3, TRDN, UBE2D1, UBE2D4, UMPS, VIM, ZDHHC18, ZDHHC3, ZMYND11, ZNF214, ZNF354A, ZNF358, ZNF771

Column: EMS127617-supplement-supplementary_table_1.xlsx-64_cell_types_signatures_txt-Unnamed_61
Caption: T-cells, and T-cell subpopulations with intermediate functional states as well as T regulatory Cells (**supplementary table 1**)
Genes (110): ABCF2, ABI1, ADAM19, AGGF1, ANKMY1, ARHGAP15, ARHGEF11, ARPC4, ATF7IP, BLTP1, BRIP1, BUB3, C1orf116, CALCOCO2, CCDC90B, CLCA2, CLDN5, CLEC4E, CORO1B, CUX2, DDN, DDX4, DEPDC5, DNAH17, DPY19L4, EMILIN1, EML3, F9, FABP1, FGA, FGG, FKBP15, FYCO1, GATM, GNL2, GSTO1, H4C3, HAUS5, HNF1B, HNRNPR, HPS4, IGSF6, IPCEF1, KCNJ13, KIF17, KPNA5, LAX1, LILRB3, LILRB4, LZTS1, MAP3K9, MBTPS1, METTL3, MGP, MPZL1, MRPS17, MX2, NCKAP1, NEK4, NELL1, NMT1, NUSAP1, PABPC4, PAX1, PLSCR1, POU1F1, PPP1CA, PSMD13, PTH1R, RAB25, RAMP3, RBM3, RFX2, RGS4, RIOX1, RNF103, RPN2, S100A10, SAMSN1, SBF1, SEMA6C, SH3GLB1, SLC1A7, SLC6A13, SMAD6, SNTB2, SOD1, SPAG16, ST7, SYP, TAOK2, TCF25, TFCP2L1, THRA, TIMCC, TJP1, TNFRSF12A, TOMM7, TRADD, TRAPPC2L, TRPM3, TTN, UBXN2B, USP4, UXT, VPREB1, WDR74, ZNF32, ZNF471, ZZZ3

Column: EMS127617-supplement-supplementary_table_1.xlsx-64_cell_types_signatures_txt-Unnamed_62
Caption: T-cells, and T-cell subpopulations with intermediate functional states as well as T regulatory Cells (**supplementary table 1**)
Genes (107): ACBD3, ACTR1A, ATP6V1H, BAG3, BAHCC1, BEST1, C6orf120, CACNA1H, CALCOCO2, CCDC102B, CCL1, CCL2, CLDN5, CLEC1B, CLSTN2, COPB2, CTNNA3, DEK, DPM2, EI24, EMILIN1, F13B, FBXL8, FCN2, FGB, FGL1, GANAB, GC, GJB4, GLRX5, HRH4, HS3ST2, KRT19, LBX1, LILRA2, LPL, MANF, MEIS2, MFN1, MMP2, MOGAT2, MS4A4A, MTDH, MTHFD2, MYO5A, NCOA4, NEFL, NPY5R, PABPC4, PAX3, PDE4A, PKP4, PLCH2, PPEF2, PRF1, PROS1, PTCH2, PTPN11, PTPN4, QRSL1, RBM25, RGS1, RGS11, RHOD, RING1, RIPK1, S100A12, S100A14, SCAMP2, SEMA6C, SEZ6L, SGCA, SIGLEC7, SLTM, SMG5, SMPD2, SNUPN, SSBP1, SSR2, TAC1, TACR2, TBCC, TFPI, TLR7, TMEM222, TPM3, TREM2, TRMT112, TUT1, UBE2O, UBE2Z, UCP3, UTP6, VENTX, VSIG4, WDR6, XCL1, XPO1, YAP1, YIF1A, ZBED2, ZC3HAV1, ZFP37, ZMPSTE24, ZMYM1, ZMYM4, ZNF638

Column: EMS127617-supplement-supplementary_table_1.xlsx-64_cell_types_signatures_txt-Unnamed_63
Caption: T-cells, and T-cell subpopulations with intermediate functional states as well as T regulatory Cells (**supplementary table 1**)
Genes (104): ACBD3, ACTR2, AHNAK, AHSP, AICDA, APOBEC2, ARID5B, ATP2C1, ATP6V1D, B3GALT5, C1orf116, CCL4, CD84, CD93, CDIPT, CDK2AP1, CEPT1, CIRSR, CNIH4, COMMD9, COPS8, COPZ1, CSRP3, CUTA, CXCL12, DEK, DIRAS3, DNAJA2, EIF2S2, ELMO3, FABP1, FBXW4, FGA, FGG, GAS2, GHR, GLTP, HIGD2A, HRH4, IARS2, IMP4, ITGA8, KIAA0040, KIF3B, KLRG1, KRT33B, MGP, MN1, MRPL9, MT3, MYL11, NDST2, NELL2, NOC3L, NOL7, NTRK3, OBSCN, PCYOX1L, PDE6D, PGLYRP4, PGR, PHLDB1, PLXDC1, POLR3K, PPM1F, PRB4, PRPF18, PSMA1, PTGES2, PTPN7, RAB27A, RAB3A, RGS11, RIOK3, RPL4, S100A6, SCAMP2, SEC24A, SEC62, SEMA6B, SH3BP2, SIGLEC9, SIRPG, SMG5, SNAPC4, SPATS2, ST13, STX18, STX4, SULT4A1, SVEP1, TAF1B, TAL1, TCOF1, TGFB2, TMEM70, TPD52L2, UFD1, UNC50, VSIG4, WAS, YJU2B, ZFYVE9, ZNF711

Column: EMS127617-supplement-supplementary_table_1.xlsx-64_cell_types_signatures_txt-Unnamed_64
Caption: T-cells, and T-cell subpopulations with intermediate functional states as well as T regulatory Cells (**supplementary table 1**)
Genes (104): A4GALT, ADAMDEC1, ANKRD55, ARL8B, ARPC4, ARPP21, ATP6V1H, B3GNT4, B4GALT3, BAIAP2, BANF1, BCAP31, CCDC88A, CCL7, CCNB2, CDC16, CDKN2AIP, CGGBP1, CLEC4M, CORIN, CRLF1, DCLRE1B, DCLRE1C, DENR, DTL, DYNLRB1, FAM111A, FBXO40, FEZ2, FGA, FGB, FGFBP1, FGL1, GALNT14, GATM, GGA1, GGPS1, GLDC, GPR143, H2BC17, HAND2, HSP90B1, HTATIP2, ICOS, INVS, KEAP1, KRT83, KSR1, LDB3, LST1, MITF, MLXIP, MYLK, NAP1L2, NCAPH, NCOA4, NEU3, NOVA1, OTC, PCSK1N, PILRA, PODNL1, PSG11, PSMA3, PTPN9, QRSL1, RBM15, RGR, RIPOR1, RPL5, S100A10, SERPINB10, SFRP4, SGK1, SIM1, SIRT3, SLAMF1, SLC11A1, SLC26A4, SLC66A1, SLCO5A1, SPIN1, SSR1, STAB1, TAF10, TCAP, TFEC, TG, TGM2, TMEM147, TMEM161A, TNS4, TOE1, TPI1, TSPAN7, UFC1, USP1, USP10, VN1R1, YWHAE, ZBED2, ZNF14, ZNF394, ZNF548

Column: EMS127617-supplement-supplementary_table_1.xlsx-64_cell_types_signatures_txt-Unnamed_65
Caption: T-cells, and T-cell subpopulations with intermediate functional states as well as T regulatory Cells (**supplementary table 1**)
Genes (102): ALG13, ANKS1A, ANP32A, ATP6AP2, ATXN2, BCL10, CBX6, CCL8, CCN4, CIAO3, CLEC4E, COMMD4, DHRS3, DYNLT1, EIF2B2, ELMO3, ERP29, FANCI, FCRL2, FGB, FGG, FXR2, G6PC1, GC, GPRC5D, GRB14, HSPB6, HSPH1, IQSEC2, KBTBD4, KCNK13, KDELR1, KRT84, LSM1, MBOAT7, MBTPS1, MED16, METTL9, MMP7, MMRN2, MTMR6, MUL1, MYL12A, MYOM1, MYOZ2, NAP1L3, NCAM1, NCKAP1, NEK4, NPPC, NR5A2, NUDT9, NUP214, OAS1, OGFR, ORMDL2, PAX5, PCGF3, PDCD6IP, PDZD7, PEX2, PHLDB1, PIKFYVE, PPID, PSMB2, PTTG1, PYHIN1, RAD23A, RALY, RHOF, ROS1, RPL8, RUVBL1, SCAMP1, SCG3, SERPINI2, SH2D3A, SLC14A1, SLC1A4, SLC1A7, SLC5A7, SNX3, SNX5, SPG7, SSR4, SVEP1, TMEM126B, TMEM33, TNNC2, TPM3, TRPC3, TUBGCP5, UBQLN2, UCP2, UFD1, USP10, VPS54, VTI1B, ZAP70, ZFPL1, ZMPSTE24, ZNF43

Column: EMS127617-supplement-supplementary_table_1.xlsx-64_cell_types_signatures_txt-Unnamed_66
Caption: T-cells, and T-cell subpopulations with intermediate functional states as well as T regulatory Cells (**supplementary table 1**)
Genes (102): ACAP2, ADAMTS2, AP1M2, ARHGAP15, BAG2, BAG3, BAIAP2, BCKDK, BICC1, BZW2, CBLL1, CCL17, CIC, CLDN11, CLEC3B, CLP1, CLPP, COL5A3, COMMD9, COPS8, CRISP2, CYFIP1, DDN, FAM124B, FBP2, FGG, FGL1, G6PC1, GAR1, GC, GHR, GYS2, HES2, HIPK1, HJURP, HSP90B1, HUNK, INTS11, LECT2, LYVE1, MINPP1, MTMR2, MYL6B, MYOF, MYOM1, MYOZ1, NCAM1, NCOA4, NDUFA3, NPTX1, NSUN5, OAS2, PES1, PIKFYVE, PPP1CA, PRG2, PSMC4, RAG2, RAMP3, RBL1, RNGTT, RPL13, S100A6, S100PBP, S1PR2, SDF2, SEMA6B, SERINC3, SERPINA4, SHISA6, SLAMF8, SLC38A7, SLC39A1, SMC6, SNUPN, SOCS3, SOX10, SPARC, SSNA1, SSR4, SURF1, TAF15, TBCC, TCTN2, TFEC, TGOLN2, TLR7, TM2D1, TMED10, TMEM33, TMEM9B, TNS4, TUFM, VCAM1, VWF, ZFYVE9, ZKSCAN3, ZMYM4, ZNF195, ZNF208, ZNF747, ZNF79

Column: EMS127617-supplement-supplementary_table_1.xlsx-64_cell_types_signatures_txt-Unnamed_67
Caption: T-cells, and T-cell subpopulations with intermediate functional states as well as T regulatory Cells (**supplementary table 1**)
Genes (95): ABRAXAS2, ADAMDEC1, ANAPC5, AP3B2, ATXN7L1, BAG2, BAG3, BCAP31, BCL10, CCL18, COXFA4, CUL5, EMILIN1, EXOC5, FCRL2, FERRY3, FGL1, FKBP15, FXR1, G6PC1, GC, GCGR, GLRX3, GRB14, HABP2, HSPB7, IFT27, IFT56, KDELR1, KSR1, LPO, MATN4, MCM10, MPIG6B, MRPL20, MTHFSD, MYCT1, MYL12B, MYOT, NOP53, OCA2, OGFOD1, OMG, ORAI2, OXTR, PABPC4, PADI4, PCGF3, PLIN1, PODXL2, POFUT1, POGK, POPDC2, PRDX3, PRDX6, PRF1, PRKG2, PSMD13, RAPSN, RGS6, RPA1, RPL23, RPS3, SEMA3E, SF3B2, SGCD, SPG21, SPIN1, SS18, SSH3, STAT1, SYT5, TAGLN, TCOF1, TFEC, TLR8, TPD52L2, TRAPPC9, TRMT2B, TSPAN1, TTF2, UFD1, USP22, USP8, VCL, VPS53, WAS, WDR11, WDR46, WNT7B, ZC3HAV1, ZNF142, ZNF223, ZNF282, ZNF358

Column: EMS127617-supplement-supplementary_table_1.xlsx-64_cell_types_signatures_txt-Unnamed_68
Caption: T-cells, and T-cell subpopulations with intermediate functional states as well as T regulatory Cells (**supplementary table 1**)
Genes (97): ACTL6B, ADAMDEC1, ANKRD34C, APBA3, ARHGEF15, ARHGEF5, ARPC1A, ASAP2, ATXN2L, BAG3, CBX6, CCDC88A, CCL19, CHD9, COMMD9, CTNNA3, DDX21, DLGAP5, DNPEP, DUSP12, EBAG9, ERP29, FIRRM, GAS2, GC, GCGR, GCH1, GFPT2, GSTA1, HAMP, HAND2, LILRB4, LRRC42, LRRC59, LYPLA1, MAGEB4, MAP4K5, MINPP1, MPZL2, MS4A4A, MTG1, MYOZ1, NAE1, NCAPH, NDST2, NDUFA5, NPPB, NR2F1, OSBPL9, P2RY13, PAEP, PALM, PAX8, PCDH9, PGLS, PIKFYVE, PNOC, PSMA3, PTPN4, PYY, RBP3, RNF14, RPS6, RRM1, RSL24D1, RTN4, SCARF1, SERINC3, SERPIND1, SNTB2, SNX19, SPARCL1, STAM2, STAU1, STIP1, SYNPO2L, TAP1, TBXT, TDRD7, THAP11, THAP7, TMEM40, TNFSF18, TRIM46, TRPM3, TTC27, TUBA1A, UBA3, UBASH3A, UBE2D1, UBTF, VCP, VDAC3, ZAP70, ZNF264, ZNF701, ZNF747

Column: EMS127617-supplement-supplementary_table_1.xlsx-64_cell_types_signatures_txt-Unnamed_69
Caption: T-cells, and T-cell subpopulations with intermediate functional states as well as T regulatory Cells (**supplementary table 1**)
Genes (95): ABCC9, ACOT9, BAG2, CACNA1G, CBY1, CCDC121, CCL22, CENPN, CEP63, COX7A2L, CRISPLD2, CTR9, DYNLL1, DYRK1B, ENDOU, FAM193B, FBXL5, FBXO11, FUBP3, GATM, GCGR, GCH1, GCKR, GLRX2, GPN1, GPR68, GUF1, GYS2, HAMP, HAND2, HGD, HMGA2, HYAL2, IGSF6, IPPK, KANK3, KHDRBS2, LMOD1, LRRC17, MANF, MAP3K7, MCF2, MELK, MMRN1, MOGAT2, MORF4L2, MRPL12, MYL11, MYOF, NDRG1, NDRG3, NEFM, NXPH3, OBSCN, OS9, OTULINL, OXTR, PAX3, PAX6, PCP4, PIAS1, PLAA, PNLIPRP1, PSMB2, PTPN7, PTPRS, RNF113A, RNF7, RPS19, RRM2, SCRN1, SLAMF8, SLC25A24, SSR1, SSX1, ST8SIA4, STK25, TBC1D2, TCN1, TERT, TGM2, TIPRL, TMEM115, TREM1, U2AF2, UBE2D4, UQCR11, USP4, UTP6, WDR12, XPNPEP1, YKT6, ZAP70, ZNF446, ZNF639

Column: EMS127617-supplement-supplementary_table_1.xlsx-64_cell_types_signatures_txt-Unnamed_70
Caption: T-cells, and T-cell subpopulations with intermediate functional states as well as T regulatory Cells (**supplementary table 1**)
Genes (92): ACTL7A, APOBEC3F, ASB4, BEST1, BUB3, C5orf15, CARD14, CCL23, CD101, CD93, COX7A2L, CXCL2, DDX21, DEPDC5, DNASE2B, DOK4, DYSF, EMILIN1, ENOX1, FST, GC, GCH1, GCKR, GIMAP6, GINS1, HABP2, HAMP, HHEX, HSPB7, HYAL2, INA, KIF15, KIF17, LAMB4, LAPTM4A, LAS1L, LEFTY2, LILRB5, LZTR1, MAP3K7, MARCO, MBTPS1, MS4A4A, MYL9, NEFH, NUP62, OSBPL11, PAPPA, PCOLCE, PDE3A, PDE9A, PDHX, PIGG, POU4F2, PRX, PSMC4, PTPN18, PTPN9, RCVRN, REV1, RIN2, RNF41, RNF8, RRM2, SCRG1, SDS, SEC24C, SEMA6B, SLAMF1, SLC4A5, SMCP, SOS1, SPG21, TACR3, TBX4, THY1, TIAL1, TLR1, TMED10, TMEM184B, TRAF3IP3, TRDN, TREM2, TXLNA, TXN2, YIF1B, ZBTB1, ZMPSTE24, ZNF142, ZNF37A, ZNF548, ZNF768

Column: EMS127617-supplement-supplementary_table_1.xlsx-64_cell_types_signatures_txt-Unnamed_71
Caption: T-cells, and T-cell subpopulations with intermediate functional states as well as T regulatory Cells (**supplementary table 1**)
Genes (90): ABTB2, ADAMDEC1, ALG9, ARHGEF5, ASPHD1, ATF6, ATP6V1H, ATP8B4, AURKA, CCL17, CCL24, CDC123, CHD1L, CLINT1, COLQ, COPS6, COQ2, DCLRE1A, DCLRE1C, DNAI2, DNASE2B, DOC2B, ELOVL1, EMILIN1, FAM120A, FBXO40, FGD6, GCKR, GHR, GSTA1, HDAC5, HLF, HTATIP2, KCTD5, LILRB4, LRIG2, MAP7D3, MRPS11, MS4A4A, N4BP1, NELL1, NRXN1, OLAH, PABPC4, PAX2, PDE3B, PDGFRA, PEG3, PEX2, PHLDB1, POSTN, PRKCB, PSMD4, PTP4A2, QKI, RANBP9, RBM4B, RHO, RHOT1, RNASEH1, SDS, SEC62, SERPIND1, SHISA6, SLC24A1, SOD1, SPC25, ST6GALNAC2, ST8SIA2, TCF21, TEX10, TF, TFG, TMEM11, TMEM147, TMEM184B, TPM1, TRPM1, TYR, UBA2, UBAC1, UBE3A, VSIG4, WAS, WDR43, WDR46, ZNF214, ZNF500, ZNF611, ZNF821

Column: EMS127617-supplement-supplementary_table_1.xlsx-64_cell_types_signatures_txt-Unnamed_72
Caption: T-cells, and T-cell subpopulations with intermediate functional states as well as T regulatory Cells (**supplementary table 1**)
Genes (89): ANKFY1, ANKRD55, ATG5, CLDN6, CLEC3B, COL14A1, COMMD9, CUEDC2, CXCL2, DHX16, DNAJC13, DPY19L4, EFR3A, EIF2B2, EIF3I, ELMO1, FBXL8, FCRL2, FKBPL, GANAB, GIPC1, GLDC, GLIPR1, GLRX2, GPR65, GPR68, GTF3C5, GYS2, H3C4, HAL, HGD, HPD, HSPA12A, IRF2BP1, KNTC1, LILRB4, LST1, MAML1, MAP4K5, MOBP, MPHOSPH10, MRM1, MTMR3, MYOZ1, MYOZ2, MYOZ3, N4BP3, NEFL, OBSCN, OGFR, PCOLCE, PDE4B, PDGFRB, PPP1R13L, PSMD7, PTH1R, RAD50, RBL1, RBX1, RGS6, RORB, RPRD2, SEMA6C, SERPINI1, SLAMF1, SLC30A5, SMNDC1, SP3, SRBD1, ST7, TACR3, TASL, THRAP3, TMEM115, TMEM127, TMEM70, TMPO, TMPRSS4, TNNT3, TPM2, TREM2, TRPC4AP, TYRP1, VTI1B, WTAP, YAP1, ZKSCAN3, ZNF415, ZNF500

Column: EMS127617-supplement-supplementary_table_1.xlsx-64_cell_types_signatures_txt-Unnamed_73
Caption: T-cells, and T-cell subpopulations with intermediate functional states as well as T regulatory Cells (**supplementary table 1**)
Genes (86): ARL8B, ARPP21, BEX1, BTAF1, BTBD1, CAPN11, CASZ1, CLDN1, CNPY2, DCHS1, DHX57, ELP1, ERAL1, ESYT1, EXOC1, FBXL4, FKBP15, GINS3, GPR65, GRB14, GSTA1, HABP2, HHEX, HPN, INTS15, IQSEC3, IRF2BP1, LBX1, LMTK1, LYVE1, LZTR1, MAPKAP1, MBTPS1, MKRN2, MTMR14, MTMR2, MUC7, NCOA4, NDUFAF1, NELL2, NFATC2IP, NHP2, NUP214, NXPH3, PADI2, PDE4D, PDGFB, PILRA, PKP3, PPIP5K2, PRKCG, PRPH2, PSMD13, PSMF1, RAB25, RANBP9, RIC3, RNF6, SCN1A, SEC14L5, SERPIND1, SERPINF1, SLC1A2, SNAP91, SNUPN, SPTLC1, SRP9, STAB1, TCF3, TFEC, TFG, TGOLN2, TMEM70, TMEM9B, TNFSF4, TNNT3, TP73, TRIM46, TROAP, TSGA10, UBA7, VAMP3, VCL, VSIG4, ZBTB16, ZNF37A

Column: EMS127617-supplement-supplementary_table_1.xlsx-64_cell_types_signatures_txt-Unnamed_74
Caption: T-cells, and T-cell subpopulations with intermediate functional states as well as T regulatory Cells (**supplementary table 1**)
Genes (85): APOBEC2, ARHGEF12, BAG3, BCL10, CCL18, CDK10, CDK2AP1, CDT1, CENPO, CFH, CHMP2A, CHMP7, CLEC4A, CLEC5A, COLQ, COPS6, CORIN, CYTH4, DIRAS3, DMTF1, DOK2, EID1, ERAL1, FKBP15, GTPBP4, GYS2, HAL, HPD, HPX, HSP90B1, KCNK12, KDM3A, KLK8, KLRG1, LONRF3, MKNK1, MRPL3, MTMR2, MYF6, MYOZ1, NCOA4, NID2, NOP10, NPPC, OBSCN, PCID2, PDGFRB, PDK4, PLN, PRDX4, PTPN4, PTPRN, PWP1, RETN, RRM1, SCRG1, SELP, SLC25A46, SLC30A5, SLC35B1, SLC6A12, SMAGP, SMC4, SMC6, SNPH, SPG21, SPIN1, STAB1, STX16, STX18, SURF2, TAOK2, TDRD7, TESK1, TMEM223, TMEM33, TNFSF18, TTLL4, TUB, TUBA1B, VCAM1, VIM, WARS1, ZNF174, ZNF221

Column: EMS127617-supplement-supplementary_table_1.xlsx-64_cell_types_signatures_txt-Unnamed_75
Caption: T-cells, and T-cell subpopulations with intermediate functional states as well as T regulatory Cells (**supplementary table 1**)
Genes (85): ABCB1, ADAM12, ALX1, ARHGAP15, ARID5B, ATP6V0E1, ATXN10, B3GALT2, B4GALT3, BAIAP2, BCAS2, BCL2L11, BCL2L13, CCL23, CDC37, CDCA3, COL14A1, DNAJC13, DYRK1B, EI24, FKBP15, FNDC3A, FRS2, GDF5, GPR65, H2BC17, HABP2, HGFAC, HPN, HRG, IL32, KCNK13, LDB3, LILRB4, LPAR3, METTL9, MRM1, MS4A4A, MTHFD2, MUL1, MYOC, NDST2, NPTN, NPTX1, NSFL1C, OSBPL11, PARK7, PLP1, POPDC2, PPP1R3C, PREB, PREPL, PSTPIP1, PTBP2, PTP4A2, PTPN7, PTPRR, RAB35, RCL1, RIN2, RPGRIP1, RRM2, S100A14, SERPIND1, SGSM3, SIGLEC1, SLC12A3, SLC25A12, SLC49A3, SPAG16, STMN2, SULF1, TGM3, THOP1, TLK1, TMEM123, TNFSF18, TOR1B, TSHR, TSPAN13, USP48, VPS4A, WDR11, YAP1, ZNF214

Column: EMS127617-supplement-supplementary_table_1.xlsx-64_cell_types_signatures_txt-Unnamed_76
Caption: T-cells, and T-cell subpopulations with intermediate functional states as well as T regulatory Cells (**supplementary table 1**)
Genes (85): AHDC1, ARHGAP33, ATP2C1, ATP6V1D, CBLC, CBX3, CCDC85C, CDK5R1, CEACAM21, CFH, CNKSR2, COG4, COX7A2L, DENND1A, DNAJC13, ELP1, EMILIN1, FAM107A, G6PC3, GPR68, HMGCS2, HPX, HSPH1, IGFBP1, ITGB1BP1, KCNAB2, MAT2B, MFAP5, MPHOSPH6, MPZL1, MRPL24, MXRA5, MYOD1, NCK2, NRCAM, PCDHGA9, PIAS1, PLAT, PLSCR1, PPM1F, PRMT3, PTGIS, PTPN9, PVALB, RAB7A, REM1, RIPK1, SEC24A, SERPIND1, SF3A1, SIM1, SIRT2, SKIC3, SLAMF8, SLC17A1, SLC35B1, SLC66A1, SNX11, SNX13, SOS1, SPIN1, SPOCK2, SPRING1, SRC, SYNPO2L, TDRD7, TECPR2, THPO, TLR7, TMEM115, TMEM126B, TMEM147, TMEM59L, TMEM9B, TPP2, TRMT61A, TSPO2, UPF2, USO1, VPREB1, XYLT2, ZBED5, ZFC3H1, ZFPL1, ZMYM4

Column: EMS127617-supplement-supplementary_table_1.xlsx-64_cell_types_signatures_txt-Unnamed_77
Caption: T-cells, and T-cell subpopulations with intermediate functional states as well as T regulatory Cells (**supplementary table 1**)
Genes (81): AKAP8, APPL1, ATP6V1H, BSN, BUB3, C19orf53, CD163, CDC14A, CEP57, CLEC1A, CLEC5A, CLPP, DENR, DHX38, DPEP2, FAIM2, FZD7, GAS7, GIMAP6, GPR132, GREM1, HAMP, HGD, HGFAC, HP, HRG, HS3ST3A1, IQSEC2, ITIH2, KDELR1, LONRF3, MARCO, MBTPS1, MRPS31, NEUROG2, NKX6-1, OBSCN, OMG, PEX2, PHLDB1, PODXL, PORCN, PRKCE, PTN, RAB3A, RGS9, RNF10, SERINC3, SLAMF8, SLC24A1, SLC5A2, SLC9A6, SLN, SMC5, SNED1, SRF, STAP1, STAT2, STRAP, STX12, SYNCRIP, TAOK2, TBC1D16, TBC1D17, TCAP, TFB2M, TLR8, TMED10, TMEM70, TNNT2, TPT1, TRAPPC3, TRIM29, UBAC1, VSIG4, YLPM1, ZBTB16, ZNF37A, ZNF688, ZNF780B, ZXDB

Column: EMS127617-supplement-supplementary_table_1.xlsx-64_cell_types_signatures_txt-Unnamed_78
Caption: T-cells, and T-cell subpopulations with intermediate functional states as well as T regulatory Cells (**supplementary table 1**)
Genes (80): ACSM5, ANKRD1, APPBP2, ARHGAP26, ASAP2, ATXN2L, AURKA, CCN4, CCR2, CD101, CDC50B, CDK2AP1, CGRRF1, CNKSR1, COPB2, DDN, DDX18, DNAJC2, DNASE2B, EFR3A, EI24, ESS2, FERRY3, GANAB, GGCT, HAP1, HHEX, HMGCS2, HPX, HSPB7, IFT27, IGFBP1, IL17RA, IL18RAP, IL19, INPP5E, ITIH3, KDELR2, KEAP1, KLK5, LILRB2, LYPLA2, MATR3, METAP1, MS4A4A, MS4A6A, MYL11, NEUROD6, NHEJ1, NPY5R, OSBPL11, PCDH12, PCDH9, PIKFYVE, PIR, PPARG, PROS1, PTPRN, RAD21, REC8, RGS16, RGS5, RIPK1, SIGLEC7, SIGLEC9, SLC18A2, SLC49A3, SMC2, SNX3, SPIB, TAOK2, TCF21, TMEM11, TREM2, TRIM10, TSN, UCP3, ZFYVE21, ZNF133, ZZZ3
